Paper: PMC9250190
Gene lists read by software from the paper's tables and supplementary files (Rummagene). Names were converted to human gene symbols, whatever the organism studied; row order is not kept.

Column: 40001_2022_730_MOESM1_ESM.docx-0-Gene_name
Caption: included in the study. To identify DEGs, we analyzed three gene expression datasets: GSE44905, GSE7820**1**  Additional file 1: Table S1. The characteristic of Forty-five DEGs from three GSE datasets
Genes (44): ACADL, ATAD3B, BICC1, BMP7, CDK6, CEL, CHAF1A, CORIN, CPAP, CSRNP3, DCHS1, DNAH11, DRP2, DTX3, EPHB2, FLT3LG, FRMD4A, FSTL4, FZD2, GART, GRIP2, HOXA3, IGFBP5, ITGA1, ITGB1BP1, KIF25, LAMB1, LY6K, MDGA2, MOXD1, NAV2, PAX6, PDSS1, PREX2, RBMS1, RPP25, SEMA6D, SLC2A3, STC1, TGFB1, TMEM169, TNFRSF9, UNC13A, ZSCAN30
